Paper: PMC13657816
Source: Rummagene, which extracts columns of genes from supplementary tables. Genes are given as human symbols even where the study used another organism, and not in the table's order.

Column: v1.xml-Table_1-Target
Genes (5): ERBB3 TACSTD2 CD276 DLL3 SEZ6
